Source: Rummagene, which extracts columns of genes from supplementary tables. Genes are given as human symbols even where the study used another organism, and not in the table's order.

Genes (32): PTBP1 SRSF10 TIAL1 SNRPA PABPC1 ELAVL2 KHDRBS3 EIF4B HNRNPL ELAVL1 ZFP36 CSTF2T YBX1 RBFOX2 ACO1 AKAP1 HNRNPA1 HNRNPLL PPIE PUM2 SRSF1 SSB ELAVL3 QKI CSTF2 CELF1 KHSRP YTHDC1 PCBP2 HNRNPK PUM1 TARDBP
Column: 41467_2024_44687_MOESM5_ESM.xlsx-Sheet1-Unnamed_7
Caption: of which maintained potential protein binding capacity according to the RBPDB database67 (Supplementary Data **2**)  Supplementary Data 2

Genes (34): YBX1 PUM2 HNRNPLL KHSRP ELAVL3 CSTF2 PTBP1 ZFP36 PCBP2 PABPC1 ELAVL2 ACO1 YTHDC1 SRSF10 PABPN1 ELAVL1 KHDRBS3 SNRPA HNRNPA1 TARDBP RBFOX2 EIF4B TIAL1 SSB NUCLEOLIN CSTF2T HNRNPL PPIE HNRNPK CELF1 PUM1 SRSF1 AKAP1 QKI
Column: 41467_2024_44687_MOESM5_ESM.xlsx-Sheet1-Unnamed_8
Caption: of which maintained potential protein binding capacity according to the RBPDB database67 (Supplementary Data **2**)  Supplementary Data 2

Paper: PMC10781751
